Source: Rummagene, which extracts columns of genes from supplementary tables. Genes are given as human symbols even where the study used another organism, and not in the table's order.

Genes (363): A1BG, A1CF, ABCA7, ABCB10, ABCB11, ABCB5, ABCB6, ACAA1, ACADSB, ACMSD, ACOT1, ACOT12, ACOX2, ACSBG1, ACSL4, ACSM2A, ACSM2B, ACSM5, ADH1A, ADH4, ADH6, AFM, AFMID, AFP, AGT, AGXT, AHSG, AHSP, AKR1C1, AKR1C2, AKR1C3, AKR1D1, ALAD, ALAS2, ALB, ALDH4A1, ALDH8A1, ALDOB, AMBP, AMMECR1, ANG, ANGPTL3, ANGPTL8, ANK1, ANKLE1, ANKRD18B, APOA1, APOA2, APOA5, APOB, APOC1, APOC2, APOC3, APOF, APOH, APOM, ARG1, ART4, ASAH2B, ASGR1, ASGR2, ATF5, AZGP1, BAAT, BCL2L10, BDH1, BHMT, BHMT2, BLVRB, BOP1, BPIFB2, C11orf21, C16orf95, C2, C2orf72, C3, C4BPB, C5, C8A, C8B, CA5A, CAT, CD58, CDC27, CFB, CFH, CFHR1, CFHR2, CFHR4, CFHR5, CLDN1, CLEC1B, CLEC4G, CNGA1, COL2A1, CP, CPB2, CPN1, CPN2, CPOX, CPS1, CR1L, CRHBP, CRYZ, CYP27A1, CYP3A43, CYP3A7, CYP4A11, CYP4A22, CYP4F2, CYP4F3, CYP8B1, DDO, DENND4A, DGAT2, DHRS13, DIO1, DMTN, DNASE1L3, DPYS, EHHADH, EPB42, EPO, EPOR, ERMAP, EXOC3L4, F11, F12, F13B, F2, F7, F9, FABP1, FAM117A, FAM151A, FAM178B, FAM9A, FAXDC2, FBXO7, FCN3, FECH, FETUB, FGA, FGB, FGG, FGL1, FLACC1, FMO3, FMO5, FTCD, FTL, FYB2, G6PC1, GALK1, GAS2, GATA1, GC, GCGR, GCKR, GCLC, GFI1B, GGT1, GJB1, GLS2, GLTPD2, GLUD1, GLUD2, GLYAT, GMPR, GPAM, GYPA, GYPB, GYPC, GYPE, GYS2, HABP2, HAGH, HAL, HAMP, HAO1, HAO2, HBM, HBQ1, HBZ, HEMGN, HGD, HGFAC, HMBS, HMGCS2, HPD, HPR, HPX, HRG, HYAL1, IL15RA, IL27, IL40, INHBE, ITIH1, ITIH2, ITIH3, ITIH4, KCNU1, KEL, KIF6, KLB, KLF1, KLKB1, KNG1, LBP, LEAP2, LECT2, LIPC, LMO2, MARCHF8, MARCO, MASP2, MAT1A, MBL2, MFSD2B, MINPP1, MST1, MT1B, MT1E, MT1F, MT1G, MT1H, MT1M, MT1X, MT2A, NADK2, NARF, NAT1, NAT8, NEU4, NFE2, NMNAT3, NR1I3, NUGGC, NUPR1, OR2W3, ORM1, OXT, PAH, PAQR9, PCK1, PCYT2, PECR, PFKFB1, PGLYRP2, PIGQ, PKLR, PLG, PLIN1, PNMA6A, PNMT, PON1, PPOX, PROC, PRODH2, PROZ, RBP4, RCL1, RFESD, RFPL2, RGS6, RHAG, RHCE, RHD, RIDA, RIPOR3, RNF123, SAA4, SACK1D, SCD, SEC14L3, SEC14L4, SELENBP1, SERPINA1, SERPINA10, SERPINA11, SERPINA3, SERPINA4, SERPINA6, SERPINA7, SERPINC1, SERPIND1, SERPINF2, SLC13A5, SLC14A1, SLC17A1, SLC17A2, SLC17A3, SLC17A9, SLC22A16, SLC22A24, SLC22A25, SLC22A4, SLC22A7, SLC22A9, SLC25A15, SLC25A18, SLC25A21, SLC25A37, SLC25A39, SLC25A47, SLC27A5, SLC2A9, SLC38A4, SLC43A1, SLC4A1, SLC51A, SLC6A12, SLCO1B1, SLCO1B3, SMIM1, SMLR1, SNCA, SNORC, SNX22, SPECC1, SPMAP2L, SPP2, SPTA1, ST8SIA6, STEAP2, STEAP3, TAL1, TANGO2, TAT, TDO2, TDRD15, TF, TFDP1, TFR2, TFRC, TGFBR3L, TLCD4, TM4SF5, TMEM82, TMT1A, TPPP2, TRAK2, TRIM10, TRIM58, TSPAN32, TSPO2, TST, TTC36, UBAC1, UGT2B10, UGT2B4, UROC1, UROD, UROS, USP15, USP32, VMA12, VNN1, VTN, XK, YPEL4, ZNF273
Column: pgen.1011657.s011.xlsx-HumanFetalTissue_Cao-Liver_Cao2020

Genes (334): A2ML1, A4GNT, ABCA13, ABCC3, ADAM28, ADGB, AGR2, AK8, AKR1B10, ALDH3A1, ANKRD22, ANKRD37, ANXA10, ANXA2, APOBEC3A, ARHGAP40, ARHGEF28, ARL14, ARMC3, ASTL, ATF3, ATP4A, ATP4B, B3GNT6, BAIAP2L1, BARX1, BCAS1, BICDL2, BIK, BLNK, BNIPL, BPIFB1, C10orf95, C11orf16, C1orf87, C22orf23, C3orf52, C7orf57, C9orf152, CA9, CALML5, CAPG, CAPN13, CAPN14, CAPN8, CAPN9, CAPNS2, CAPS, CCDC17, CCDC190, CCDC33, CCDC81, CCKBR, CD9, CDH26, CDHR4, CEACAM5, CEACAM6, CEACAM7, CERS3, CFAP100, CFAP107, CFAP157, CFAP263, CFAP43, CFAP45, CFAP46, CFAP52, CFAP54, CFAP57, CFAP58, CFAP65, CFAP73, CFAP77, CFAP95, CIMAP1B, CIMIP2C, CLCA4, CLDN18, CLDN4, CLIC6, CNTD1, COX6B2, CSF3, CSNK2A3, CSTA, CSTB, CTSE, CXCL17, CXCL2, CXCL3, CXCL5, CXCL8, CYSTM1, DAW1, DCDC2B, DENND2C, DLEC1, DNAAF1, DNAH11, DNAH12, DNAH2, DNAH3, DNAH9, DNAI1, DNAI2, DNAI3, DNAJB13, DRC1, DRC12, DSG3, DTHD1, DUOX1, DUOX2, DUOXA1, DUOXA2, DUSP4, DYDC2, DYNLRB2, DYNLT4, ECT2L, EFCAB3, EHF, ELF3, EPN3, ERN2, ERO1A, ESRRG, EVPLL, FA2H, FABP6, FAM177B, FAM3D, FAM81B, FER1L6, FGD4, FHAD1, FOSL1, FOXQ1, FUT1, FUT3, FUT6, FXYD3, GADD45B, GALNT3, GAST, GBP6, GHRL, GJB3, GJB6, GLP1R, GNL3, GPR155, GPRC5A, GPRC5C, GPT2, GPX2, GREM2, GRHL3, HCAR2, HEBP2, HILPDA, HK2, HR, IGFBP2, IL17C, IL1RN, IZUMO1, KCNE1, KCNE2, KCNJ16, KLC3, KLK11, KPNA7, KRT13, KRT15, KRT16, KRT19, KRT4, KRT5, KRT6A, KRT6B, LDLRAD1, LGI2, LIPF, LIPH, LKAAEAR1, LMNTD1, LRRC31, LY6D, LYPD3, LYPD6B, LYZ, MAL2, MAP3K19, MARCHF10, MBOAT4, MLPH, MSMB, MUC16, MUC20, MUC21, MUC4, MUC5AC, MUC5B, MUC6, MUC7, MUCL3, MYRF, NDRG1, NECTIN1, NEK5, NFE2L2, NKX6-2, NMU, NMUR2, NR0B2, NTN1, NWD1, ODAD1, OVOL2, PADI1, PAX9, PDE4C, PER2, PERP, PGC, PIGA, PIK3C2G, PITX1, PIWIL3, PKP1, PLA2G10, PLAC8, PLAUR, PLEKHN1, PLSCR5, PNPLA1, POC1B-GALNT4, POU5F1, PPARG, PPL, PPP1R36, PPP1R42, PRDM16, PRH2, PSCA, PTK6, PYY, RAB27B, RAP1GAP2, RAPGEFL1, RASEF, RHBDL2, RHCG, RHOV, RND1, RNF183, ROPN1L, RSPH1, RSPH10B, RSPH10B2, S100A2, S100A6, S100A9, SAMD12, SCEL, SCGB1A1, SEMA4A, SERPINB5, SERTAD1, SFN, SGK2, SH2D4A, SIM2, SLC19A2, SLC26A9, SLC28A2, SLC28A3, SLC60A1, SLC9A2, SLC9A4, SLPI, SOX21, SPAG17, SPAG6, SPDEF, SPINK5, SPRR3, STMND1, STOML3, STYK1, SULT2B1, TACSTD2, TCN1, TEKT1, TEKT2, TFF1, TFF2, TIPARP, TLCD3A, TMEM171, TMEM190, TMEM238L, TMPRSS11A, TMPRSS11B, TMPRSS11E, TMPRSS15, TMPRSS2, TMPRSS3, TNFRSF21, TOGARAM2, TP73, TRIM29, TRIM49B, TRIM50, TRNP1, TSPAN1, TSPAN15, TTC16, TTLL10, TXNDC17, UAP1, UPK1B, VPS37B, VSIG1, VSIG2, VWA3A, VWA3B, WDR45B, ZBBX, ZNF165, ZNF474, ZNF750
Column: pgen.1011657.s011.xlsx-HumanFetalTissue_Cao-Stomach_Cao2020

Genes (291): ACE, ACE2, ACSL5, ACY1, ACY3, ADAMDEC1, ADAP1, ADGRG3, ADGRG4, ADGRG7, ADTRP, ALDH18A1, ALDH1B1, ALOX12B, ALPI, ANKDD1B, ANKS4B, ANO9, ANPEP, ANXA13, APOA4, APOBEC1, AQP10, ART5, ASAH2, ASIP, AZU1, BAIAP2L2, BATF2, BTNL3, BTNL8, C11orf52, C11orf86, C17orf78, C1QTNF12, C5orf52, C8G, C9orf50, CA7, CALML4, CALR3, CASP5, CASP6, CATSPER2, CCDC120, CCL25, CDH17, CDHR2, CDHR5, CDNF, CDX1, CDX2, CEACAM1, CEACAM18, CEACAM19, CERS4, CES2, CES3, CHAC1, CHP2, CHST4, CIB2, CIDEC, CIMAP2, CLCA1, CLCN1, CLDN3, CLRN3, CORO2A, CPXM2, CREB3L3, CT55, CUBN, CYP2B6, CYP2C9, CYP2W1, CYP3A4, DAND5, DDC, DEFA5, DEFA6, DGAT1, DGAT2L6, DHRS11, DNAJB7, DQX1, DRICH1, EEF2KMT, ELOVL7, ENPP7, ENTPD7, EPHX2, EPS8L3, EREG, ERICH4, ETHE1, FABP2, FBF1, FBXO24, FCN2, FGF23, FOLH1, GABRR1, GALM, GCHFR, GDA, GGN, GIP, GLA, GLS, GNA11, GPA33, GPR15LG, GPR160, GPR20, GPR35, GUCA2A, GUCA2B, GUCY2C, HAVCR1, HBD, HHLA2, HKDC1, HMX2, HNF4A, HNF4G, HORMAD1, HSD17B14, IFI30, IGSF23, IL18, IL22RA1, INAVA, INSC, ISX, ITPK1, ITPKA, KDM8, KHK, KRT20, LCN12, LCN15, LCT, LGALS2, LGALS3, LGALS4, LPGAT1, LPIN3, LRAT, LRRC19, LTF, MALRD1, MAMDC4, MARVELD3, MCHR1, MCOLN3, MELTF, MEP1A, MIA2, MIOX, MISP, MLN, MOGAT2, MOGAT3, MRO, MROH2B, MST1R, MTTP, MUC12, MUC13, MUC17, MUC2, MUC3A, MYO1A, MYO7B, MYRFL, NAT2, NCR3LG1, NHERF4, NLRP6, NOX1, NR1I2, NXPE1, OAT, OTOP3, PASD1, PCSK5, PDZD7, PGPEP1, PHGR1, PIGR, PIWIL2, PLAGL2, PLEKHG6, PLEKHS1, PNCK, POFUT1, POTEJ, PPIP5K1, PPP1R14D, PRKAG2, PRKG2, PRSS3, PRSS48, PRSS54, PRXL2B, RAB17, RAB29, RAB3D, RBKS, RBMY1J, RBP2, REG4, RENBP, S100G, SALL4, SESN2, SFXN3, SGK3, SH2D6, SI, SIPA1L3, SKAP2, SLC13A2, SLC15A1, SLC17A4, SLC17A5, SLC26A3, SLC28A1, SLC2A5, SLC2A7, SLC34A3, SLC39A4, SLC3A1, SLC51B, SLC5A12, SLC5A9, SLC6A19, SLC6A20, SLC7A7, SLC7A9, SLC9A3, SMIM18, SMIM24, SOWAHA, SPACA3, SPANXN3, SPINK4, SSUH2, SULT1B1, SYCP3, TDP2, TEKT4, TEKT5, TEP1, TFEB, TFEC, TGM6, THRB, TINAG, TM4SF20, TM6SF2, TMEM150B, TMEM236, TMEM253, TMEM45B, TMIGD1, TNFRSF11A, TPSG1, TREH, TRIM15, TRPM6, TRPV3, TTC39B, TUBAL3, UGT2B17, UPK3A, URAD, USH1C, VIL1, VIPR1, VRK2, WDR88, WEE2, WHAMM, XDH, XPNPEP2, YJU2, ZBTB38, ZPLD1, ZSCAN10
Column: pgen.1011657.s011.xlsx-HumanFetalTissue_Cao-Intestine_Cao2020

Genes (96): ADAMTS16, ADAMTS20, ADGRG2, ALDH1A2, ALX1, BMPER, C1QTNF7, CALCA, CCDC198, CCN4, CDH6, CLDN11, CLEC18A, CLEC18B, CLEC18C, CWH43, CYP1B1, CYP27C1, DCDC2, DHRS2, DMRT3, DOC2B, EMX2, EYA1, FGF8, FOXC2, FOXD1, FOXD2, FOXI2, FREM1, GDNF, GLIS1, GRIN2A, HIPK2, HMGA2, HOXA10, HOXA3, HOXA6, HOXA9, HOXB3, HOXB5, HOXB6, HOXB7, HOXB8, HOXB9, HOXC10, HOXC4, HOXC6, HOXC8, HOXC9, HOXD1, HOXD10, HOXD11, HOXD3, HOXD4, HOXD9, KIF26B, KIRREL1, LMX1B, LRCOL1, LRRN4, LYPD1, MEOX1, METTL24, MMP26, MOXD1, NOX4, NPHS2, NR2F1, OTOS, PAX2, PAX8, PDGFC, PRTG, RSPO1, SALL1, SCNN1G, SHISA8, SINHCAF, SIX2, SLC12A1, SLC12A3, SLC13A1, SLC14A2, SLC34A1, SLC5A8, SMO, SOST, SPINK8, TEX15, TMEM213, TRABD2B, UNCX, UPK1A, WASF3, WT1
Column: pgen.1011657.s011.xlsx-HumanFetalTissue_Cao-Kidney_Cao2020

Genes (103): ABCD2, AFF3, BRS3, C1QL3, C8orf34, CAMKV, CBLN2, CDKL5, CIDEA, CNTNAP3, CRHR2, DLG2, DLGAP1, DLGAP2, DOK5, DOK6, DYNC1I1, ENOX1, EPHA3, FABP7, FAM135B, FOXG1, FRMPD4, GABRA5, GPR139, GPR6, GPR85, GRIK3, GRIN2B, HS3ST4, HTR2A, HTR2C, IGSF21, IQCJ, IQCJ-SCHIP1, ITPRID1, KCNQ5, KCNV1, KHDRBS2, KHDRBS3, KIAA0319, KLHL1, KLHL32, LHX2, LMO3, LRFN2, LRRC7, MARK1, MLLT3, MN1, MPPED1, MYT1L, NECAB1, NELL2, NEUROD2, NEUROD6, NKAIN2, NLGN1, NTSR1, NWD2, NXPH3, PDYN, PLPPR4, PLPPR5, PLXNA2, PLXNA4, POU3F1, POU3F2, PPEF1, PROKR2, PTPRD, PTPRZ1, RASL10A, RBFOX1, RGS21, RNF182, ROBO2, RUNX1T1, SATB2, SCUBE1, SEZ6, SH3GL3, SHTN1, SLC26A4, SLC44A5, SLC4A10, SNX7, SOX11, SOX5, SP9, SPIRE1, SYBU, TAFA1, TBR1, TIAM2, TMEM108, TMEM132B, TMEM158, TMPRSS7, TNR, TRPC5, UNC5D, ZNF365
Column: pgen.1011657.s011.xlsx-HumanFetalTissue_Cao-Brain_Cao2020

Genes (222): ACTA1, AGBL1, AGL, AK1, AMPD1, ANGPTL1, ANGPTL2, ANGPTL7, ANKRD2, APOBEC2, ASB12, ASB18, ASB5, ASPN, ATP1B4, ATP2A1, BEST3, BIN1, BLCAP, C1QTNF2, C1QTNF3, C1orf105, C1orf167, CA3, CACNA1S, CACNB1, CACNG1, CACNG6, CALML6, CAMK2A, CAPN3, CAPN6, CARNS1, CASQ1, CAV3, CAVIN4, CDH15, CDKN1A, CHODL, CHRDL2, CHRNA1, CHRNB1, CHRND, CHRNG, CILP, CLCN5, COL11A2, COL12A1, COL1A1, COL1A2, COL22A1, COL3A1, COL5A1, COL5A2, COL5A3, COL6A6, COMP, CTSK, CTXN3, DAG1, DGCR6, DHRS7C, DKK2, DMRT2, DPT, EBF2, EMILIN3, EN1, ENO3, ENPP4, ENTPD2, EPDR1, FBP2, FGF16, FGF6, FHL1, FHL3, FILIP1L, FLNC, FNDC1, FNDC5, FOXD3, FZD9, GADL1, GJD4, GLT8D2, GXYLT2, HEYL, HSPB2, HSPB6, IGFBP6, IL17B, INKA2, INS-IGF2, IP6K3, ITGA7, ITM2A, JPH1, JSRP1, KCNA7, KCNE5, KCNQ4, KERA, KLHL40, KLHL41, KRT31, KY, LBX1, LGALS1, LIX1, LOX, LPAR4, LRRC38, LRRN4CL, LRTM1, MAP1A, MAP6D1, MATN2, METTL21C, MPZ, MRLN, MSC, MSTN, MUSK, MUSTN1, MYADML2, MYBPC1, MYBPC2, MYBPH, MYF5, MYF6, MYH1, MYH2, MYH3, MYH8, MYL1, MYL10, MYL11, MYL5, MYL6B, MYLK2, MYLK4, MYMK, MYOD1, MYOG, MYOM3, MYOT, MYOZ1, MYPN, NEB, NES, OBSCN, OGN, OLFML2A, OLFML2B, OTOF, OTUD1, PAX7, PCOLCE, PDGFRL, PDLIM3, PI16, PITX3, PPDPFL, PPP1R14B, PPP1R27, PRDX6, PRKAG3, PRND, PRR32, PRSS53, PTGFR, PYGM, RAPSN, RYR1, SCN4A, SEMA6B, SFRP4, SGCA, SHD, SHISA4, SHOX2, SIX1, SIX4, SLC49A3, SLN, SMTNL1, SMTNL2, SOX8, SRPK3, STAC3, SYNC, SYPL2, TACR3, TAL2, TAS1R1, TBX15, TCEAL7, TEX46, THBS4, TM6SF1, TMEM119, TMEM182, TMEM255A, TMEM38A, TMEM52, TNFAIP6, TNMD, TNN, TNNC2, TNNI2, TNNT1, TNNT3, TPM2, TRIM7, TRIM72, USP6, VGLL2, VWA5A, XIRP2, ZNF106, ZNF556
Column: pgen.1011657.s011.xlsx-HumanFetalTissue_Cao-Muscle_Cao2020

Genes (185): AANAT, ABCA4, ADAMTS18, AGBL4, AIPL1, AMER2, ANKRD20A1, ANKRD33B, ANKRD53, ANO2, AOC2, ARHGEF26, ARL6, ASCL1, ASIC4, ATOH7, ATP6V0D2, BARHL2, BFSP1, BFSP2, BSPH1, C14orf39, C1QL2, C7orf33, CA10, CABP2, CABP5, CACNA1F, CACNA2D4, CACNG5, CCDC181, CCDC60, CDH23, CDHR1, CERKL, CHRM5, CHRNA3, CHRNA6, CHRNB3, CHRNB4, CLEC19A, CLEC4F, CLVS1, CNGB3, COL8A1, CPNE4, CRABP1, CRB1, CRX, CRYAA, CRYBA1, CRYBA4, CRYBB1, CRYBB2, CRYBB3, CRYGA, CRYGB, CRYGC, CRYGD, CRYGS, DCDC1, DCT, DRD2, DRGX, EGFLAM, EYS, FAM161A, FAM184B, FNDC9, FOXN4, GABRR2, GALNT13, GJA8, GLRA1, GNAT1, GNB3, GRM6, HES5, HLF, HMX1, HORMAD2, HTR7, ILDR2, IMPG1, IMPG2, INHBB, KCNV2, LCTL, LGI4, LGR4, LGSN, LHCGR, LHX3, LHX4, LHX9, LIM2, MAB21L1, MAK, MIP, MMP20, MPP4, MSI1, MYBL1, NEFM, NEUROD4, NPFFR1, NPVF, NR2E1, NRL, OPN4, OPTC, OTX2, P2RX3, PACSIN1, PAX6, PCARE, PCBP4, PCDH19, PCYT1B, PDC, PDE6C, PDE6H, PLCH2, PMEL, PMEPA1, POU4F1, POU4F2, POU6F2, PRDM13, PRPH2, PRUNE2, PTCHD4, PTH2, PTPRR, RAX, RAX2, RBP3, RCN1, RCVRN, RD3, RHBDL3, RLBP1, ROM1, RORB, RP1, RPE65, RPGRIP1, RS1, SEMA3A, SIX3, SIX6, SLC16A8, SLC17A6, SLC1A7, SLC39A12, SLC6A17, SORCS1, SORCS2, STON2, SYNPR, TAFA3, TAFA4, TEX47, TFAP2B, TFAP2D, TFAP2E, TMEM114, TMEM244, TPRX2, TRPC7, TRPM1, TULP1, TYR, TYRP1, USH2A, VAX2, VSTM2B, VSX1, VSX2, VWC2L, VXN, ZFHX3, ZNF385B, ZNF536, ZPBP
Column: pgen.1011657.s011.xlsx-HumanFetalTissue_Cao-Eye_Cao2020

Genes (220): ABI3, ACRBP, ADAD2, ADAP2, ADCY4, ADGRL4, ADRA1A, ADRA1D, ADRA2B, APLNR, ARL11, BANK1, BATF3, BCL6B, BEST2, BTNL9, C1QA, C1QB, C1QC, C1orf162, C3AR1, C5AR2, CABP4, CALHM6, CARD9, CCDC85B, CCL14, CCM2L, CD160, CD163, CD163L1, CD180, CD19, CD22, CD244, CD320, CD33, CD40, CD5L, CD79A, CD79B, CETP, CFP, CHST15, CHST5, CLC, CLDN5, CLEC17A, CMKLR1, CNR2, CR1, CSF1, CXCL13, CXCL6, CXCR5, CYBB, CYTH4, DOK2, EFCC1, EFNB1, EMILIN1, EML3, ERG, EXOC3L1, EXOC3L2, F2R, FBLN5, FCER1G, FCER2, FCGR3A, FCRL1, FCRL2, FCRL5, FCRLA, FES, FGD2, FGD5, FOLR2, FRZB, GAPT, GIMAP1, GIMAP4, GIMAP8, GIPC3, GP9, GPR88, GZMK, HAUS7, HCK, HK3, HMOX1, HVCN1, ICAM2, IFIT1, IFIT2, IGLL5, IGSF6, IRF5, ITGAD, ITGAM, ITGAX, KANK3, KAZALD1, KCNK6, KDR, KLK5, KLK6, LAMP5, LGR6, LILRA6, LILRB1, LILRB2, LILRB3, LILRB4, LILRB5, LRRC25, LY86, LY96, LYN, MADCAM1, MAP3K11, MAPK11, MCOLN1, MILR1, MNDA, MPEG1, MPIG6B, MRC1, MS4A1, MS4A4E, MS4A7, NCR1, NCR3, NDST1, NFKBIE, NIBAN3, NKG7, NKX2-3, NKX3-2, NLRC4, NOS3, NRGN, NRIP2, OSCAR, P2RY13, PALD1, PAX5, PCDH12, PDE2A, PDE6G, PIK3AP1, PITPNM3, PLCB2, PLCG2, PLD4, PLEK, PLEKHG5, PLEKHO2, PLVAP, PPBP, PPM1N, PPP1R14A, PROKR1, PTAFR, PTPRB, RAPGEF3, RASGRP3, RASGRP4, RASIP1, RGS18, RHBDF2, ROBO4, RUBCNL, SAMHD1, SCARF1, SCIMP, SCN11A, SECTM1, SH3BP2, SHANK3, SHE, SHISAL2A, SIGLEC10, SIGLEC14, SIGLEC15, SIGLEC5, SIGLEC7, SIGLEC9, SLC15A3, SLC6A16, SOX17, SP140, SPI1, SPIC, STAB1, STC2, TCL1A, TDRD10, TEK, THEMIS2, TIMD4, TIPE2, TLR10, TLR6, TLX1, TM4SF18, TMTC1, TNFRSF13B, TNFRSF13C, TNFRSF18, TNS2, TSPAN4, TYROBP, UBA7, USHBP1, VCAM1, VPREB3, ZBP1, ZC3H12D, ZNF366
Column: pgen.1011657.s011.xlsx-HumanFetalTissue_Cao-Spleen_Cao2020

Genes (195): A4GALT, ACAT1, ACKR3, ADCY5, ADSS1, ALDOC, ALPK2, ANKRD1, ANKRD18A, ANLN, ASB10, ASB11, ASB2, ATP5F1A, ATP5F1B, ATP5MC3, BMP10, BMX, BNC1, C14orf180, CACNA1C, CCDC9B, CDC42EP3, CGNL1, CHCHD10, CHRM2, CKMT2, CLCNKB, CNN1, CNOT11, COLEC11, CORIN, COX17, COX5A, COX6C, COX7A1, COX7B, COX7C, COX8A, COXFA4, CPT1B, CRIP2, CRYAB, CSRP3, CTHRC1, CTNNA3, CYC1, CYCS, DMAC2, DUSP3, ECSCR, EIF1B, ELN, F2RL2, FABP3, FBXO32, FBXO40, FGF1, FGF12, FGF18, FH, FHL2, FPGT-TNNI3K, FZD1, G0S2, GABRA4, GCOM1, GOT1, GPR22, GPRIN3, HACD1, HAND1, HCN4, HEY2, HHATL, HRH2, HSPB7, INMT, IRX4, ISOC1, ITGA11, ITLN1, KBTBD13, KCNA5, KCNJ2, KCNMB1, LDAF1, LIMS2, LRRC10, LRRC2, MAP3K20, MAPKAPK3, MB, MCEMP1, MDH1, MGST3, MITF, MIXL1, MLIP, MOG, MPC1, MYBPC3, MYH6, MYH7, MYH7B, MYL2, MYL3, MYL4, MYL7, MYL9, MYLK3, MYOCD, NAV1, NDUFA12, NDUFA6, NDUFA8, NEBL, NIBAN1, NKX2-5, NPPA, NPPB, NPPC, NRAP, NREP, PAIP2B, PAM, PDLIM5, PFKP, PGAM2, PKP2, PLCXD3, PLN, PLPP7, POPDC1, POPDC2, PPP1R12B, PPP1R14C, PPP1R1A, PPP1R3C, PRSS35, PTP4A3, PTTG1, PYGB, QRFPR, RBM20, RBP7, RBPMS2, RD3L, REC114, RHOQ, RNF207, RRAD, RYR2, SBSPON, SCN5A, SEC14L5, SELP, SFRP1, SH3BGR, SLC16A1, SLC25A4, SLC27A6, SLC4A3, SLC8A1, SLC9C1, SMCO1, SMIM30, SNTA1, SORBS2, SRPX, STRIP2, TAGLN, TAX1BP3, TBX20, TECRL, TGFB1I1, TLL2, TMEM126B, TMEM65, TMEM71, TMOD1, TNNC1, TNNI1, TNNI3, TNNI3K, TNNT2, TPM1, TPSAB1, TRIM63, TRIM69, UQCR10, UQCR11, UQCRH, USP28, VEGFB
Column: pgen.1011657.s011.xlsx-HumanFetalTissue_Cao-Heart_Cao2020

Genes (124): ABCC8, ACVR1C, AKR7A3, AQP8, ASCL5, ASPNAT, BACE1, BAIAP3, BTBD17, C1QL1, C2CD4C, CABP7, CACFD1, CALHM3, CARTPT, CASR, CBX6, CCDC110, CEL, CELA2A, CELA3A, CELA3B, CFTR, CHGA, CIROZ, CLDN10, CLPS, CLPSL1, CPA1, CPA2, CPB1, CTRB1, CTRB2, CTRC, CUZD1, DPEP1, EMC10, ENKD1, ERO1B, ERP27, FAM131C, FAM167A, FAM90A1, FBXW12, FDCSP, FXYD2, G6PC2, GAL, GALP, GALR1, GCG, GCK, GFRA3, GNMT, GP2, HEPACAM2, IAPP, INS, INSM1, KCNH3, KCNJ11, KCNK16, KIRREL2, KLK1, LEFTY1, LRRC24, MATN4, MNX1, MPV17L, NEURL1, NEUROG3, NKX2-2, NKX6-1, NRTN, OGDHL, PARD6A, PAX4, PBOV1, PCSK1, PCSK1N, PDX1, PLA2G1B, PLAAT5, PNLIP, PNLIPRP1, PPY, PRLHR, PRR35, PRSS1, PTCHD3, PTF1A, PTPRN, RARRES2, RBPJL, REG1A, REG3G, RFX6, RNF186, RTL5, SCG2, SCG5, SCGN, SEC11C, SEL1L, SERPINI2, SFRP5, SLC16A12, SLC29A4, SLC30A8, SOWAHB, SPINK1, SPRYD3, SSR4, SST, SSTR1, SSTR5, SYCN, TBX6, TEF, TENT5C, TMEM61, TRPM8, VIP, VWA5B2
Column: pgen.1011657.s011.xlsx-HumanFetalTissue_Cao-Pancreas_Cao2020

Genes (331): ABCC12, ABHD17B, ACAP1, ACBD7, ACSF3, ACSM6, ADA, ADA2, ADGRD2, AEBP1, AKNA, ALOX5AP, ALYREF, ANKHD1-EIF4EBP3, ANKRD61, ANXA2R, APBB1IP, ARAP2, ARHGAP15, ARHGAP30, ARHGEF18, ARID5A, ARL5C, ARRDC5, BCL11B, BPIFB4, BTLA, C1orf185, C1orf94, C20orf202, C20orf204, C22orf31, CALN1, CAMK1D, CAMK4, CARD11, CARMIL2, CATSPER4, CBFA2T3, CCDC88B, CCL19, CCL22, CCN6, CCND3, CCR7, CCR9, CD1A, CD1B, CD1C, CD1D, CD1E, CD2, CD247, CD27, CD28, CD38, CD3D, CD3E, CD3G, CD4, CD48, CD5, CD52, CD6, CD69, CD7, CD80, CD8A, CD8B, CD96, CD99, CEP128, CEP19, CEP76, CHD1, CHI3L2, CHIT1, CLEC2D, CLEC9A, CLNK, COL23A1, CRACR2A, CRISP2, CRTAM, CTSV, CXCL10, CXCR4, CYFIP2, CYLC1, CYP2U1, DCK, DEF6, DENND1C, DGKA, DNASE1L2, DNTT, DOCK11, DOCK2, DPPA4, DSCC1, EDEM1, ELOVL4, EMB, ENTHD1, EPHB6, ERMN, EVI2A, FAM163A, FGD3, FIRRM, FKBPL, FLT3LG, FMNL1, FNBP1, FOXN1, FOXP3, FPR1, FYB1, GAL3ST4, GALNT7, GCSAM, GCSAML, GFI1, GHRH, GMFG, GNA15, GPR171, GPR55, GRAP2, GUCA1B, HDAC4, HDAC7, HLA-DQA2, HRK, ICOS, IDS, IFI44L, IKBKE, IKZF1, IKZF2, IL12RB1, IL17RA, IL21R, IL2RA, IL2RG, IL31RA, IL7R, IRS4, ITGAE, ITGAL, ITK, ITPR2, IVL, KCNA3, KCNAB2, KLC2, KLF13, KLHL6, KLRC2, KLRC3, KRI1, LAIR1, LAT, LAX1, LCK, LCP2, LDLRAD4, LEF1, LETM1, LHFPL1, LIME1, LMNB1, LPXN, LTA, LTB, LY9, LYST, LZTFL1, MAL, MCPH1, MCUB, MEAK7, MORN3, MR1, MTA3, MTRFR, MYO1G, MZB1, NDUFB8, NEIL1, NEIL3, NEUROG1, NFATC3, NUCB2, OSBPL5, P2RX5, P2RY8, PAFAH2, PAX1, PCDHGB3, PCDHGB7, PDCD1, PDE6D, PDE7A, PDSS1, PGGHG, PGPEP1L, PI3, PIK3CG, PIK3IP1, PIM2, PITPNM2, PLA2G2F, PLA2G6, PLCL1, PLXDC1, POU5F2, PPP1R1C, PPP1R35, PRICKLE4, PRKCG, PRKCH, PRKCQ, PROX2, PRSS16, PTCRA, PTGER4, PTP4A2, PTPN2, PTPN22, PTPN7, PTPRC, PTPRCAP, PXYLP1, RAB43, RAC2, RAG1, RAG2, RASAL3, RASGRP1, RASL11A, RBAK-RBAKDN, RCC1, RCSD1, RDM1, RELL2, RFX8, RGL4, RGPD3, RGS10, RHOH, RHPN1, RNASEH2B, RORC, RSAD2, RUFY4, RUMY1, RUMY2, RUNX1, RUNX3, SASH3, SATB1, SCAI, SCML4, SELL, SELPLG, SEMA4D, SH2D1A, SH2D2A, SH3KBP1, SH3TC1, SIRPG, SIT1, SKAP1, SLA2, SLAMF1, SLAMF6, SLAMF8, SLC16A13, SLC46A2, SLC7A6, SNX20, SPN, SPNS3, SPOCD1, SSH2, STIM1, SYTL3, TAGAP, TBATA, TBC1D10C, TBC1D31, TCF12, TCF7, TERT, TESPA1, TEX101, TFDP2, THEMIS, TIGD3, TMEM235, TMIGD2, TMSB4Y, TNFRSF9, TNIP3, TNRC6C, TOX2, TRAF1, TRAF3IP3, TRAT1, TSHR, TTC24, TTC7A, TTK, TXK, TXNDC8, UBASH3A, ULBP2, UMODL1, USP18, USP20, VAV1, ZAP70, ZBTB16, ZC3H12B, ZNF101, ZNF215, ZNF286A, ZNF341, ZNF831, ZNRF1
Column: pgen.1011657.s011.xlsx-HumanFetalTissue_Cao-Thymus_Cao2020

Genes (12): CPA1, CXCR4, FOXA1, GATA4, GATA6, GP2, NKX6-1, PDX1, PROX1, PTF1A, SOX17, SOX9
Column: pgen.1011657.s012.xlsx-Figure3D-DE

Paper: PMC12037078 (part 3 of 3)
